Source: Rummagene, which extracts columns of genes from supplementary tables. Genes are given as human symbols even where the study used another organism, and not in the table's order.

Genes (15): SF3B1, CYSLTR2, BAP1, KIT, KRAS, GNAQ, GNA11, BRAF, GNA15, HRAS, GNA14, PLCB4, SRSF2, EIF1AX, NRAS
Column: Table_1.DOCX-0-Gene
Caption: A custom amplicon-based sequencing panel covering 16 genes (**Supplementary Table 1**)  Click here for additional data file

Genes (5): NRAS, GNA14, GNAQ, GNA11, HRAS
Column: fgene-12-663272.nxml--Gene
Caption: In the cohort of benign hemangiomas and vascular malformations, 18 mutations (**Table 2**)  Mutations identified in vascular tumors and malformationsGNA14GNA11GNAQHRASNRAS

Paper: PMC8141909
